Paper: PMC10913726
Source: Rummagene, which extracts columns of genes from supplementary tables. Genes are given as human symbols even where the study used another organism, and not in the table's order.

Column: spectrum.02435-23-s0001.docx-3-Antibody
Genes (6): CCR7 CD19 CD27 CD38 CD4 CD8A
